Paper: PMC8227060
Source: Rummagene, which extracts columns of genes from supplementary tables. Genes are given as human symbols even where the study used another organism, and not in the table's order.

Column: marinedrugs-19-00322.nxml--Name
Caption: assayed genes displayed similar expression levels as detected in transcriptome analysis, as demonstrated in **Table 2**  Changes of partial differences in gene expressionCASP8MAP2K4IL1BSPP1CCL4FOSIL12BJUNLBPHPGDS
Genes (12): CASP8, CCL4, CXCL8, FOS, HPGDS, IL12B, IL1B, IRF7, JUN, LBP, MAP2K4, SPP1

Column: marinedrugs-19-00322.nxml--Genes
Genes (10): CASP8, CCL4, FOS, HPGDS, IL12B, IL1B, JUN, LBP, MAP2K4, SPP1
